Paper: PMC12221657
Source: Rummagene, which extracts columns of genes from supplementary tables. Genes are given as human symbols even where the study used another organism, and not in the table's order.

Column: mmc2.xlsx-S1A_-_LFQ_Analyst_output-name
Genes (681): ABCE1, ABCF1, ABR, ACACA, ACACB, ACLY, ACSL3, ACTG1, ADAR, AFDN, AHNAK, AIP, AKAP12, AKAP9, ALMS1, ANK3, ANKHD1, ANKRD13B, ANKRD13D, ANKRD17, ANKRD26, ANKRD27, ANXA2, ANXA5, ANXA6, APBB1, APC, ARCN1, ARF1, ARF4, ARFGAP1, ARFIP1, ARHGAP1, ARHGAP21, ARHGAP29, ARHGAP5, ARHGDIA, ASNS, ATAD3A, ATG2A, ATG2B, ATP2A2, ATP5F1A, ATP5F1B, ATP6V1A, ATXN2L, BACH1, BBS2, BBX, BCCIP, BCLAF1, BCOR, BIN3, BIRC6, BLTP3A, BPTF, BRAF, BRCA1, BRCA2, BRD9, BRIP1, BUB1B, C1orf198, CAAP1, CACYBP, CAD, CAMSAP1, CAND1, CAPN1, CAPZA1, CAPZA2, CCDC18, CCDC6, CCDC66, CCDC85C, CCP110, CCT2, CCT3, CCT4, CCT5, CCT6A, CCT7, CCT8, CCZ1, CD2AP, CDC37, CDCA2, CDK1, CDK5RAP2, CDR2, CENPF, CEP164, CEP170, CEP192, CEP295, CEP350, CEP85, CEP97, CETN2, CFAP97, CFDP1, CFL1, CGN, CHAMP1, CHD6, CHD8, CHMP4B, CHMP5, CHORDC1, CIAPIN1, CIP2A, CKAP2, CKAP5, CLINT1, CLMN, CLSPN, CLTC, CNN3, CNOT1, CNTRL, COPB1, CPAP, CRK, CRKL, CRYBG3, CSDE1, CSE1L, CSK, CSPP1, CSTF2, CSTF2T, CTPS1, CTTN, CUEDC2, CUL4A, CUX1, CYB5R3, DCAF7, DCTN4, DCUN1D4, DDB1, DDRGK1, DDX21, DDX3X, DDX5, DENND4A, DENND4C, DHX29, DHX30, DHX36, DHX9, DLG5, DLGAP5, DNAJA1, DNAJC12, DNAJC7, DPYSL2, DPYSL3, DRG1, DRG2, DSG1, DSG2, DSP, DST, DUSP3, DVL1, DVL2, DVL3, DYNC1H1, DYNC1LI2, EDC4, EEF1A1, EEF1G, EEF2, EFTUD2, EGLN1, EID2, EIF3A, EIF3C, EIF3D, EIF3F, EIF4A1, EIF4B, EIF4ENIF1, EIF4G1, EIF4G2, EIF5B, ELOB, EMD, ENO1, ENSA, EPB41L2, EPB41L3, EPPK1, EPS15, EPS15L1, ERBIN, ERCC6L, ESYT1, EXOC4, EXOC6, EZR, FAF2, FAM114A2, FAM135A, FAM193A, FANCD2, FASN, FKBP4, FLNA, FMR1, FNBP4, FXR1, FXR2, GAK, GAPVD1, GART, GATAD2B, GBF1, GCC1, GCFC2, GCN1, GDI2, GEMIN5, GIGYF2, GOLGB1, GPANK1, GPATCH1, GPI, GPN1, GRAMD1A, GSK3B, GTF2I, GTF3C1, GTF3C5, H1-10, H1-2, H1-4, H2AC20, H2BC21, H3C15, H4C1, HAUS4, HAUS5, HAUS6, HBS1L, HCFC1, HDLBP, HEATR1, HELB, HMGN2, HNRNPA1, HNRNPA2B1, HNRNPA3, HNRNPF, HNRNPH1, HNRNPH3, HNRNPK, HNRNPM, HNRNPU, HSD17B4, HSP90AA1, HSP90AB1, HSP90B1, HSPA1B, HSPA4, HSPA5, HSPA8, HSPA9, HSPD1, HSPH1, HUWE1, IARS1, ICE1, IFT140, IGBP1, IGF2BP1, IGF2R, IK, IPO9, IRS4, JMJD1C, JPT1, JUP, KDM3B, KHSRP, KIAA1191, KIAA1671, KIF11, KIF13B, KIF14, KIF1B, KIF4A, KIFBP, KMT2A, KNL1, KNOP1, KPNA2, KTN1, L3MBTL3, LARP1, LARS1, LCP1, LDHA, LDHB, LIMA1, LIMD1, LMBRD2, LMTK2, LRBA, LTV1, LUZP1, MACF1, MACROH2A1, MADD, MAGED2, MAML1, MAP1B, MAP3K7, MAP4, MAP7D3, MAPK1, MAPK6, MASTL, MCCC1, MCM4, MDC1, MGA, MKI67, MON2, MPDZ, MPHOSPH9, MPP1, MRE11, MRPS28, MTHFD1, MTR, MTREX, MXRA7, MYBL2, MYH9, N4BP2, NACA, NAP1L4, NAV1, NBR1, NCAPH, NCK2, NCKAP5L, NCOR1, NCOR2, NDC80, NDUFS1, NEK3, NFKBIE, NFRKB, NKRF, NOLC1, NONO, NOP2, NOP56, NPM1, NR3C1, NSFL1C, NSMCE2, NSUN2, NUCLEOLIN, NUDC, NUDCD3, NUFIP2, NUP107, NUP133, NUP153, NUP214, NUP85, NUP93, OBI1, OCRL, OFD1, OGA, OSBPL8, OSBPL9, PALD1, PANK2, PARP1, PC, PCBP1, PCBP2, PCCA, PCM1, PCMT1, PCNP, PCNT, PDAP1, PDCD5, PDCL, PDLIM1, PDLIM5, PEX5, PFAS, PFDN2, PFN1, PHACTR4, PHB1, PHGDH, PHKA1, PICALM, PIH1D1, PIK3C2A, PJA2, PKM, PKN2, PLEC, PLEKHG1, POGZ, POLA1, POLR2B, PPIA, PPID, PPP1R9B, PPP2R3A, PRDX1, PRDX2, PRDX6, PRKAR1A, PRKDC, PRMT3, PRPF40A, PRPF8, PRR12, PRRC2A, PRRC2B, PRRC2C, PSMA4, PSMC2, PSMC5, PSMD11, PSMD8, PSME3, PTBP1, PTER, PTPN23, PTTG1, PUF60, PUM1, PYM1, RAB1B, RAB3GAP2, RABEP1, RACK1, RAN, RANBP1, RANBP2, RANGAP1, RAPGEF6, RBBP4, RBBP6, RBBP7, RBM25, RBM27, RBM39, RBM4, RBM42, RBX1, RESF1, REV3L, RIF1, RIMKLB, RNPS1, RP9, RPAP3, RPGR, RPL10, RPL11, RPL13, RPL18, RPL19, RPL24, RPL27, RPL28, RPL3, RPL31, RPL4, RPL9, RPLP2, RPRD2, RPS14, RPS15A, RPS16, RPS17, RPS18, RPS2, RPS3A, RPS4X, RPS6, RPS8, RRM2, RSL1D1, RTCB, RUFY3, RUVBL2, SACK1G, SACK1H, SALL2, SAMD4B, SAP30BP, SASS6, SCFD1, SCYL2, SEC16A, SEC22B, SECISBP2, SEPTIN10, SEPTIN11, SEPTIN6, SEPTIN8, SERBP1, SERPINB12, SF3A1, SF3A3, SF3B1, SF3B2, SFXN1, SH2D4A, SH3GLB1, SHTN1, SIPA1L3, SIRT2, SKA3, SLC25A5, SLK, SLX4, SMG7, SMG9, SNAP29, SNAP47, SNCA, SNW1, SNX9, SON, SPAG5, SPAG9, SPART, SPDL1, SPECC1, SPEN, SPICE1, SPTBN1, SQSTM1, SRP54, SRRM1, SRRM2, SSX2IP, ST13, STAT3, STAU1, STAU2, STIL, STIP1, STK26, STMN1, STRAP, STRIP1, STRN, STRN3, STRN4, SUB1, SUGT1, SUMO1, SUMO2, SVIL, SYNJ2, SYNRG, TAB2, TACC3, TAF6, TAGLN2, TARDBP, TARS2, TASOR, TBC1D5, TBC1D9, TBCB, TBK1, TCOF1, TCP1, TES, TFIP11, TFRC, TGM3, THOC2, TIPRL, TJP1, TJP2, TLN1, TMOD3, TMPO, TNIK, TNRC6A, TNRC6B, TOMM22, TOP2A, TP53, TP53BP2, TPD52, TPRN, TPX2, TRIM26, TRIM28, TRIM41, TRIP12, TRPC4AP, TRPS1, TTC1, TTC12, TTC28, TTC4, TTF2, TTK, TUBA1C, TUBB, TUBB4B, TUBGCP6, TUFM, TXNL1, U2AF2, U2SURP, UBA1, UBA52, UBAP2, UBAP2L, UBE2M, UBE2O, UBE3C, UBTF, UBXN4, UBXN7, UIMC1, UNC45A, URI1, USP9X, UTP6, VDAC2, VIM, VPS13C, VPS25, VPS51, VPS53, WAPL, WASF2, WASHC2C, WASHC5, WDR11, WDR44, WDR62, WDR75, WDR83, WNK1, XRN1, YBX1, YEATS2, YLPM1, YTHDF2, YWHAE, YWHAZ, ZBTB33, ZC3H14, ZC3H4, ZC3HAV1, ZCCHC17, ZFYVE16, ZFYVE9, ZMYM4, ZNF318, ZNF395, ZNF451, ZNF507, ZNF598, ZUP1, ZWINT, ZYX

Column: mmc2.xlsx-S1A_-_LFQ_Analyst_output-Gene_names
Genes (657): ABCE1, ABCF1, ABR, ACACA, ACACB, ACLY, ACSL3, ADAR, AFDN, AHNAK, AIP, AKAP12, AKAP9, ALMS1, ANK3, ANKHD1, ANKRD13B, ANKRD13D, ANKRD17, ANKRD26, ANKRD27, ANXA2, ANXA5, ANXA6, APBB1, APC, ARCN1, ARF4, ARFGAP1, ARFIP1, ARHGAP1, ARHGAP21, ARHGAP29, ARHGAP5, ARHGDIA, ASNS, ATAD3A, ATG2A, ATG2B, ATP5F1A, ATP5F1B, ATP6V1A, ATXN2L, BACH1, BBS2, BBX, BCCIP, BCLAF1, BCOR, BIN3, BIRC6, BLTP3A, BPTF, BRCA1, BRCA2, BRD9, BRIP1, BUB1B, C1orf198, CAAP1, CACYBP, CAD, CAMSAP1, CAND1, CAPN1, CAPZA1, CAPZA2, CCDC18, CCDC6, CCDC66, CCDC85C, CCP110, CCT2, CCT3, CCT4, CCT5, CCT6A, CCT7, CCT8, CD2AP, CDC37, CDCA2, CDK1, CDK5RAP2, CDR2, CENPF, CEP164, CEP170, CEP192, CEP295, CEP350, CEP85, CEP97, CETN2, CFAP97, CFDP1, CFL1, CGN, CHAMP1, CHD6, CHD8, CHMP4B, CHMP5, CHORDC1, CIAPIN1, CIP2A, CKAP2, CKAP5, CLINT1, CLMN, CLSPN, CLTC, CNN3, CNOT1, CNTRL, COPB1, CPAP, CRK, CRKL, CRYBG3, CSDE1, CSE1L, CSK, CSPP1, CSTF2, CSTF2T, CTPS1, CTTN, CUEDC2, CUL4A, CUX1, CYB5R3, DCAF7, DCTN4, DCUN1D4, DDB1, DDRGK1, DDX21, DDX5, DENND4A, DENND4C, DHX29, DHX30, DHX36, DHX9, DLG5, DLGAP5, DNAJA1, DNAJC12, DNAJC7, DPYSL2, DRG1, DRG2, DSG1, DSG2, DSP, DST, DUSP3, DVL2, DVL3, DYNC1H1, DYNC1LI2, EDC4, EEF1G, EEF2, EFTUD2, EGLN1, EID2, EIF3A, EIF3D, EIF3F, EIF4A1, EIF4B, EIF4ENIF1, EIF4G1, EIF4G2, EIF5B, ELOB, EMD, ENO1, ENSA, EPB41L2, EPB41L3, EPPK1, EPS15, EPS15L1, ERBIN, ERCC6L, ESYT1, EXOC4, EXOC6, FAF2, FAM114A2, FAM135A, FAM193A, FANCD2, FASN, FKBP4, FLNA, FMR1, FNBP4, FXR1, FXR2, GAK, GAPVD1, GART, GATAD2B, GBF1, GCC1, GCFC2, GCN1, GDI2, GEMIN5, GIGYF2, GOLGB1, GPANK1, GPATCH1, GPI, GPN1, GRAMD1A, GSK3B, GTF2I, GTF3C1, GTF3C5, H1-10, H1-2, H1-4, H4C1, HAUS4, HAUS5, HAUS6, HBS1L, HCFC1, HDLBP, HEATR1, HELB, HNRNPA1, HNRNPA2B1, HNRNPA3, HNRNPF, HNRNPH3, HNRNPK, HNRNPM, HNRNPU, HSD17B4, HSP90AA1, HSP90AB1, HSP90B1, HSPA4, HSPA5, HSPA8, HSPA9, HSPD1, HSPH1, HUWE1, IARS1, ICE1, IFT140, IGBP1, IGF2BP1, IGF2R, IK, IPO9, IRS4, JMJD1C, JPT1, JUP, KDM3B, KHSRP, KIAA1191, KIAA1671, KIF11, KIF13B, KIF14, KIF1B, KIF4A, KIFBP, KMT2A, KNL1, KNOP1, KPNA2, KTN1, L3MBTL3, LARP1, LARS1, LCP1, LDHA, LDHB, LIMA1, LIMD1, LMBRD2, LMTK2, LRBA, LTV1, LUZP1, MACF1, MACROH2A1, MADD, MAGED2, MAML1, MAP1B, MAP3K7, MAP4, MAP7D3, MAPK1, MAPK6, MASTL, MCCC1, MCM4, MDC1, MGA, MKI67, MON2, MPDZ, MPHOSPH9, MPP1, MRE11, MRPS28, MTHFD1, MTR, MTREX, MXRA7, MYBL2, MYH9, N4BP2, NACA, NAP1L4, NAV1, NBR1, NCAPH, NCK2, NCKAP5L, NCOR1, NCOR2, NDC80, NDUFS1, NEK3, NFKBIE, NFRKB, NKRF, NOLC1, NONO, NOP2, NOP56, NPM1, NR3C1, NSFL1C, NSMCE2, NSUN2, NUCLEOLIN, NUDC, NUDCD3, NUFIP2, NUP107, NUP133, NUP153, NUP214, NUP85, NUP93, OBI1, OCRL, OFD1, OGA, OSBPL8, OSBPL9, PALD1, PANK2, PARP1, PC, PCBP1, PCBP2, PCCA, PCM1, PCMT1, PCNP, PCNT, PDAP1, PDCD5, PDCL, PDLIM1, PDLIM5, PEX5, PFAS, PFDN2, PFN1, PHACTR4, PHB1, PHGDH, PHKA1, PICALM, PIH1D1, PIK3C2A, PJA2, PKM, PKN2, PLEC, PLEKHG1, POGZ, POLA1, POLR2B, PPIA, PPID, PPP1R9B, PPP2R3A, PRDX1, PRDX2, PRDX6, PRKAR1A, PRKDC, PRMT3, PRPF40A, PRPF8, PRR12, PRRC2A, PRRC2B, PRRC2C, PSMA4, PSMC2, PSMC5, PSMD11, PSMD8, PSME3, PTBP1, PTER, PTPN23, PUF60, PUM1, PYM1, RAB3GAP2, RABEP1, RACK1, RAN, RANBP1, RANBP2, RANGAP1, RAPGEF6, RBBP4, RBBP6, RBBP7, RBM25, RBM27, RBM39, RBM42, RBX1, RESF1, REV3L, RIF1, RIMKLB, RNPS1, RP9, RPAP3, RPGR, RPL10, RPL11, RPL13, RPL18, RPL19, RPL24, RPL27, RPL28, RPL3, RPL31, RPL4, RPL9, RPLP2, RPRD2, RPS14, RPS15A, RPS16, RPS17, RPS18, RPS2, RPS3A, RPS4X, RPS6, RPS8, RRM2, RSL1D1, RTCB, RUFY3, RUVBL2, SACK1G, SACK1H, SALL2, SAMD4B, SAP30BP, SASS6, SCFD1, SCYL2, SEC16A, SEC22B, SECISBP2, SEPTIN10, SEPTIN11, SEPTIN6, SEPTIN8, SERBP1, SERPINB12, SF3A1, SF3A3, SF3B1, SF3B2, SFXN1, SH2D4A, SH3GLB1, SHTN1, SIPA1L3, SIRT2, SKA3, SLK, SLX4, SMG7, SMG9, SNAP29, SNAP47, SNCA, SNW1, SNX9, SON, SPAG5, SPAG9, SPART, SPDL1, SPECC1, SPEN, SPICE1, SPTBN1, SQSTM1, SRP54, SRRM1, SRRM2, SSX2IP, STAT3, STAU1, STAU2, STIL, STIP1, STK26, STMN1, STRAP, STRIP1, STRN, STRN3, STRN4, SUB1, SUGT1, SUMO1, SUMO2, SVIL, SYNJ2, SYNRG, TAB2, TACC3, TAF6, TAGLN2, TARDBP, TARS2, TASOR, TBC1D5, TBC1D9, TBCB, TBK1, TCOF1, TCP1, TES, TFIP11, TFRC, TGM3, THOC2, TIPRL, TJP1, TJP2, TLN1, TMOD3, TMPO, TNIK, TNRC6A, TNRC6B, TOMM22, TOP2A, TP53, TP53BP2, TPD52, TPRN, TPX2, TRIM26, TRIM28, TRIM41, TRIP12, TRPC4AP, TRPS1, TTC1, TTC12, TTC28, TTC4, TTF2, TTK, TUBB, TUBB4B, TUBGCP6, TUFM, TXNL1, U2AF2, U2SURP, UBA1, UBAP2, UBAP2L, UBE2M, UBE2O, UBE3C, UBTF, UBXN4, UBXN7, UIMC1, UNC45A, URI1, USP9X, UTP6, VDAC2, VIM, VPS13C, VPS25, VPS51, VPS53, WAPL, WASF2, WASHC2C, WASHC5, WDR11, WDR44, WDR62, WDR75, WDR83, WNK1, XRN1, YBX1, YEATS2, YLPM1, YTHDF2, YWHAE, YWHAZ, ZBTB33, ZC3H14, ZC3H4, ZC3HAV1, ZCCHC17, ZFYVE16, ZFYVE9, ZMYM4, ZNF318, ZNF395, ZNF451, ZNF507, ZNF598, ZUP1, ZWINT, ZYX

Column: mmc2.xlsx-S1B_-_SAINTexpress_results-Unnamed_2
Genes (1081): AAGAB, AARS1, AATF, ABCE1, ABCF1, ABR, ACACA, ACACB, ACIN1, ACLY, ACSL3, ADAR, AFDN, AGTPBP1, AHNAK, AHSA1, AIP, AKAP1, AKAP11, AKAP12, AKAP9, ALDOA, ALG13, ALMS1, ANAPC5, ANK3, ANKHD1, ANKHD1-EIF4EBP3, ANKRD13B, ANKRD17, ANKRD26, ANKRD27, ANXA2, ANXA5, ANXA6, APBB1, APC, ARCN1, ARF1, ARF4, ARFGAP1, ARFGAP3, ARFGEF2, ARFGEF3, ARFIP1, ARHGAP1, ARHGAP17, ARHGAP21, ARHGAP29, ARHGAP5, ARHGDIA, ARK2N, ARL6IP4, ARNT, ASAP2, ASCC3, ASNS, ASPSCR1, ATAD3A, ATG2B, ATP1A1, ATP2A2, ATP5F1A, ATP5F1B, ATP6V1A, ATRX, ATXN2L, BACH1, BAG3, BARD1, BASP1, BBS2, BBX, BCCIP, BCLAF1, BCOR, BICD2, BIRC6, BIVM-ERCC5, BLM, BLTP3A, BLTP3B, BPTF, BRAF, BRAP, BRCA1, BRCA2, BRD2, BRD9, BRIP1, BUB1, BUB1B, C12orf57, C1orf198, CAAP1, CACYBP, CAD, CAMSAP1, CAND1, CAPN1, CAPZA1, CAPZA2, CAPZB, CASP8AP2, CAST, CC2D1A, CCDC18, CCDC50, CCDC59, CCDC6, CCDC66, CCDC8, CCDC85C, CCP110, CCT2, CCT3, CCT4, CCT5, CCT6A, CCT7, CCT8, CCZ1B, CD2AP, CDC20, CDC25C, CDC37, CDC42EP1, CDC5L, CDCA2, CDK1, CDK5RAP2, CDKN2AIP, CDR2, CENPE, CENPF, CENPH, CEP131, CEP164, CEP170, CEP192, CEP290, CEP295, CEP350, CEP41, CEP43, CEP85, CEP97, CETN2, CFAP97, CFDP1, CFL1, CGN, CHAMP1, CHD4, CHD6, CHD7, CHD8, CHMP4B, CHMP5, CHORDC1, CHTOP, CIAPIN1, CIP2A, CISD2, CKAP2, CKAP4, CKAP5, CKB, CLASP1, CLASP2, CLINT1, CLMN, CLSPN, CLTC, CNN3, CNOT1, CNOT12, CNOT2, COBL, COG3, COIL, COPA, COPB1, COPRS, CORO1C, CPAP, CPLANE1, CREBBP, CRK, CRKL, CRYBG3, CSDE1, CSE1L, CSK, CSNK1E, CSPP1, CSTF2, CSTF2T, CTNNA2, CTPS1, CTTN, CUEDC2, CUL4A, CUX1, CWC22, CYB5R3, DARS1, DCAF7, DCP1B, DCTN2, DCTN4, DCUN1D4, DDB1, DDRGK1, DDX17, DDX18, DDX21, DDX24, DDX39B, DDX3X, DDX3Y, DDX46, DDX5, DENND4A, DENND4C, DHX15, DHX29, DHX30, DHX36, DHX9, DIAPH3, DICER1, DKC1, DLG5, DLGAP5, DMXL2, DNAH8, DNAJA1, DNAJC12, DNAJC7, DNM2, DNTTIP2, DOCK7, DPP3, DPYSL2, DPYSL3, DRG1, DRG2, DSG1, DSG2, DSP, DST, DUSP3, DVL1, DVL2, DVL3, DYNC1H1, DYNC1I2, DYNC1LI2, EBNA1BP2, EDC3, EDC4, EDRF1, EEF1A1, EEF1G, EEF2, EFTUD2, EHBP1, EHD4, EID2, EIF2AK3, EIF2S2, EIF3A, EIF3C, EIF3CL, EIF3D, EIF3F, EIF4A1, EIF4B, EIF4ENIF1, EIF4G1, EIF4G2, EIF4G3, EIF5B, ELOB, EMD, ENAH, ENO1, ENSA, EPB41, EPB41L2, EPB41L3, EPPK1, EPS15, EPS15L1, ERBIN, ERCC6L, ESPL1, ESS2, ESYT1, EXD2, EXOC4, EXOC6, EXOSC10, EZR, FAM114A2, FAM133A, FAM133B, FAM135A, FAM193A, FAM221A, FANCA, FANCD2, FASN, FAU, FBF1, FBXO30, FHL1, FHL3, FIGNL1, FKBP4, FLNA, FLOT2, FLYWCH2, FMR1, FNBP4, FTSJ3, FUBP1, FUBP3, FUS, FXR1, FXR2, FYCO1, G3BP1, GAK, GAPDH, GAPVD1, GARRE1, GART, GATAD2B, GBF1, GBP6, GCC1, GCFC2, GCN1, GDI2, GEMIN5, GGA2, GIGYF2, GLE1, GMIP, GNAS, GNL2, GOLGA3, GOLGB1, GON4L, GPANK1, GPATCH1, GPATCH4, GPATCH8, GPI, GRAMD1A, GSK3B, GSPT1, GTF2F1, GTF2I, GTF3C1, GTF3C5, GTPBP4, GTSE1, H1-10, H1-2, H2AC19, H2AC8, H2BC3, H2BC5, H3C7, H4C11, HARS1, HAT1, HAUS4, HAUS5, HAUS6, HBS1L, HCFC1, HDLBP, HEATR1, HELB, HELZ, HERC1, HMMR, HNRNPA0, HNRNPA1, HNRNPA2B1, HNRNPA3, HNRNPC, HNRNPD, HNRNPF, HNRNPH1, HNRNPH3, HNRNPK, HNRNPM, HNRNPR, HNRNPU, HOOK1, HP1BP3, HSBP1, HSD17B10, HSD17B4, HSP90AA1, HSP90AB1, HSP90B1, HSPA1B, HSPA2, HSPA4, HSPA5, HSPA8, HSPA9, HSPD1, HSPE1, HSPH1, HUWE1, IARS1, ICE1, IFT140, IGBP1, IGF2BP1, IGF2BP2, IGF2R, IK, INPP5J, IPO5, IPO9, IRS4, IST1, JMJD1C, JPT1, JPT2, JUN, JUP, KCNQ5, KDM3B, KHDRBS1, KHSRP, KIAA0586, KIAA1191, KIAA1671, KIF11, KIF14, KIF16B, KIF1A, KIF1B, KIF20B, KIF23, KIF4A, KIF5B, KIFBP, KMT2A, KMT2D, KNL1, KNOP1, KNTC1, KPLCE, KPNA2, KRI1, KRT1, KRT13, KRT6B, KRT9, KTN1, L3MBTL3, LAMTOR1, LARP1, LARS1, LATS1, LCP1, LDHA, LDHB, LIMA1, LIMD1, LMBRD2, LMO7, LMTK2, LPP, LRBA, LRCH2, LRIF1, LTV1, LUC7L2, LUZP1, MACF1, MACROH2A1, MADD, MAGED2, MAML1, MAP1A, MAP1B, MAP3K1, MAP3K7, MAP4, MAP7D2, MAP7D3, MAPK4, MAPK6, MARCKS, MAST4, MASTL, MATR3, MCCC1, MCM4, MCMBP, MDC1, MDN1, MERTK, MFAP1, MGA, MIB1, MKI67, MON2, MPHOSPH9, MPP1, MRE11, MRPS28, MRTFB, MSTO1, MTHFD1, MTR, MTREX, MTUS1, MXRA7, MYBBP1A, MYBL2, MYH9, MYO9B, N4BP2, NAA35, NACA, NAP1L4, NARF, NASP, NAV1, NBPF10, NBPF15, NBR1, NCAPG2, NCAPH, NCBP3, NCK2, NCKAP5L, NCOA7, NCOR1, NCOR2, NDC80, NDUFS1, NEDD1, NEK3, NEK9, NFKBIE, NFRKB, NHLRC2, NHSL1, NKRF, NOLC1, NONO, NOP14, NOP2, NOP56, NOP58, NPAT, NPM1, NR3C1, NSD1, NSFL1C, NSMCE2, NSRP1, NSUN2, NUCLEOLIN, NUDC, NUDCD3, NUFIP2, NUMA1, NUP107, NUP133, NUP153, NUP160, NUP188, NUP214, NUP50, NUP58, NUP85, NUP88, NUP93, OBI1, OCRL, OFD1, OGA, OSBP, OSBPL11, OSBPL8, OSBPL9, OXR1, PABPC1L, PABPC3, PAF1, PAK2, PALD1, PANK2, PANK4, PARK7, PARP1, PATL1, PBRM1, PC, PCBP1, PCBP2, PCCA, PCCB, PCF11, PCLO, PCM1, PCMT1, PCNP, PCNT, PDAP1, PDCD5, PDCD6IP, PDCL, PDLIM1, PDLIM5, PDXDC1, PEAK1, PES1, PEX19, PEX5, PFAS, PFDN2, PFDN6, PFN1, PGD, PGRMC1, PGRMC2, PHACTR4, PHAX, PHB1, PHB2, PHF3, PHGDH, PHKA1, PI4KB, PIAS1, PICALM, PIH1D1, PIK3C2A, PIK3C3, PJA1, PJA2, PKM, PKN2, PKP1, PLEC, PLEKHG1, PLS3, PNN, PNPLA2, POGZ, POLA1, POLK, POLR1A, POLR2B, PPA1, PPIA, PPP1R10, PPP1R12A, PPP1R9B, PPP2R3A, PPP2R3C, PRDX1, PRDX2, PRDX6, PRIM2, PRKAR2A, PRKDC, PRPF40A, PRPF8, PRR12, PRRC2A, PRRC2B, PRRC2C, PSMA4, PSMC1, PSMC2, PSMC5, PSMD1, PSMD11, PSMD14, PSMD2, PSMD4, PSMD8, PSME3, PTBP1, PTER, PTPN13, PTPN23, PTPN9, PUF60, PUM1, PYCR2, PYM1, QSER1, RAB1B, RAB28, RAB3GAP2, RABEP1, RABGAP1, RACK1, RAD54L2, RAI1, RAN, RANBP1, RANBP2, RANBP3, RANGAP1, RAPGEF6, RASAL2, RAVER1, RBBP6, RBBP7, RBM10, RBM14, RBM14-RBM4, RBM17, RBM22, RBM25, RBM27, RBM39, RBM4, RBM42, RBM6, RBMX, RBSN, RC3H2, RCC2, REL, RESF1, REV3L, RICTOR, RIF1, RIMKLB, RNF40, RNPS1, RP9, RPAP3, RPL10, RPL11, RPL13, RPL17, RPL18, RPL19, RPL21, RPL24, RPL26, RPL27, RPL27A, RPL28, RPL29, RPL3, RPL31, RPL34, RPL35, RPL36, RPL4, RPL5, RPL6, RPL7A, RPL8, RPL9, RPLP0, RPLP2, RPRD2, RPS10, RPS11, RPS14, RPS15A, RPS16, RPS17, RPS18, RPS2, RPS23, RPS25, RPS3, RPS3A, RPS4X, RPS6, RPS8, RPS9, RREB1, RRM2, RSL1D1, RSRC2, RTCB, RUFY1, RUFY3, RUSC2, RUVBL1, RUVBL2, SACK1G, SACK1H, SACS, SALL2, SAMD4B, SAP18, SAP30BP, SARS1, SART1, SART3, SASH1, SCAMP1, SCAMP3, SCFD1, SCYL2, SEC16A, SEC22B, SECISBP2, SENP6, SEPTIN10, SEPTIN6, SEPTIN8, SERBP1, SERPINB12, SETD1A, SETD1B, SETD2, SETDB1, SETX, SF1, SF3A1, SF3A3, SF3B1, SF3B2, SF3B3, SFPQ, SH2D4A, SH3D19, SH3GLB1, SH3GLB2, SIK2, SIN3B, SIPA1L2, SIPA1L3, SIRT2, SKA3, SKIC3, SLC12A2, SLC25A3, SLC25A5, SLK, SLMAP, SLU7, SLX4, SLX4IP, SMC1A, SMG7, SMG9, SNAP47, SNCA, SND1, SNW1, SNX1, SNX18, SNX9, SON, SPAG5, SPAG9, SPART, SPDL1, SPECC1, SPEN, SPICE1, SPTAN1, SPTBN1, SQSTM1, SRP54, SRP68, SRPRA, SRRM1, SRRM2, SRSF2, SSX2IP, ST13, STAT3, STAU1, STAU2, STIL, STIM1, STIP1, STK26, STMN1, STRAP, STRIP1, STRN, STRN3, STRN4, STXBP5, SUB1, SUCLA2, SUGP2, SUGT1, SULT1A1, SUMO1, SUMO2, SUMO4, SUPT16H, SUPT5H, SV2A, SVIL, SYNE1, SYNE2, SYNJ2, SYNRG, TAB2, TACC3, TAF15, TAF6, TAGLN2, TALDO1, TARDBP, TARS2, TASOR, TASOR2, TBC1D10B, TBC1D12, TBC1D15, TBC1D5, TBC1D9, TBC1D9B, TBCB, TBK1, TBKBP1, TCF20, TCOF1, TCP1, TELO2, TET2, TFIP11, TFRC, TGM3, THOC2, THRAP3, TJP1, TJP2, TKFC, TLN1, TMOD3, TMPO, TNIK, TNIP1, TNRC6A, TNRC6B, TNRC6C, TOP2A, TOPORS, TOX4, TP53, TP53BP2, TPD52, TPD52L2, TPI1, TPRN, TPX2, TRIM26, TRIM28, TRIM41, TRIM58, TRIP12, TRIR, TRMT1L, TRPC4AP, TRPS1, TTC1, TTC12, TTC28, TTC4, TTF2, TTK, TTN, TUBA1B, TUBB, TUBB4A, TUBB4B, TUBGCP2, TUBGCP6, TUFM, TXLNG, TXNL1, U2AF2, U2SURP, UBA1, UBAP2, UBAP2L, UBB, UBE2M, UBE2O, UBE2Q1, UBE3C, UBFD1, UBTF, UBXN4, UBXN6, UBXN7, UIMC1, UNC45A, UPF1, URI1, USP1, USP11, USP14, USP19, USP9X, UTP14A, VARS1, VCP, VDAC1, VIM, VPS13C, VPS25, VPS51, VPS53, WAPL, WASHC2A, WASHC2C, WASHC5, WDR11, WDR18, WDR36, WDR44, WDR5, WDR62, WDR75, WNK1, XRCC4, XRCC6, XRN1, YAP1, YBX1, YEATS2, YJU2B, YLPM1, YTHDC2, YTHDF2, YWHAE, YY1AP1, ZBTB33, ZC3H11A, ZC3H14, ZC3H18, ZC3H4, ZC3HAV1, ZCCHC12, ZCCHC17, ZCCHC8, ZDBF2, ZEB1, ZFHX4, ZFP57, ZFR, ZFYVE16, ZFYVE9, ZKSCAN1, ZMYM2, ZMYM4, ZNF281, ZNF318, ZNF395, ZNF451, ZNF507, ZNF598, ZNF638, ZNF655, ZUP1, ZWINT, ZYX
